Paper: PMC4026849
Source: Rummagene, which extracts columns of genes from supplementary tables. Genes are given as human symbols even where the study used another organism, and not in the table's order.

Column: BMRI2014-423174.pdf-1-Gene_symbol
Genes (19): CLEC7A PRSS23 NLRP3 PTX3 GALNT3 MAFB CLEC4A ERCC1 WASF2 DEPP1 LCP2 RFLNB TCF7L2 FNIP2 PIK3R1 TBC1D8 NELL2 SCML1 APBA2

Column: BMRI2014-423174.pdf-6-Unnamed_0
Genes (11): SPART NRIP1 SEPTIN10 TCF7 TPM1 ADAM29 AKAP12 DMD TCL1A LPL ZAP70

Column: 423174.f1.pdf-0-PROBE; 423174.f1.pdf-0-GENE_SYMBOL
Caption: Supplementary Figure S1: Association between the GE-based risk score and chromosomal abnormalities in CLL patients.Supplementary Figure S2: Top gene sets significantly associated with high GEP-based risk score.Supplementary Figure S3: Top gene set significantly associated with low GEP-based risk score.Supplementary TABLE S1: Genes set enrichment analysis revealed a significant overrepresentation of the gene set FAELT_B_CLL_WITH_VH_REARRANGEMENTS_DN in high risk CLL patients compared to low risk patients (P=0.001)Supplementary TABLE S2: Genes set enrichment analysis revealed a significant overrepresentation of the gene set BILBAN_B_CLL_LPL_UP in high risk CLL patients compared to low risk patients (P=0.001).Supplementary TABLE S3: Genes set enrichment analysis revealed a significant overrepresentation of the gene set PID_CXCR4_PATHWAY in low risk CLL patients compared to high risk patients (P=0.004).Supplementary TABLE S4: Genes set enrichment analysis revealed a significant overrepresentation of the gene set KEGG_CHEMOKINE_SIGNALING_PATHWAY in low risk CLL patients compared to high risk patients (P=0.04)  Click here for additional data file
Genes (18): UBE2D2 HSPA4 MAGED2 SLC35D2 XBP1 CBX7 VPS13B ZHX2 PBX3 PFKP LDOC1 PARP4 GLO1 MYLK TMEM147 MRPL40 ASMTL PFN2

Column: 423174.f1.pdf-1-PROBE; 423174.f1.pdf-1-GENE_SYMBOL
Genes (33): ABCA6 IRF4 GSDME TMEM140 DNMBP ATOX1 LPL ST6GALNAC4 CREB3L2 BCL7A SLC39A14 KLK2 MYBL2 JADE3 DMD FCER2 WSB2 SEPTIN10 TBC1D1 AZIN1 IGSF3 CEACAM1 ARMCX2 SLC23A2 CPT1A RRBP1 SGCE AKAP12 PNMA2 PEG10 FRY DIP2C SOWAHC

Column: 423174.f1.pdf-2-PROBE; 423174.f1.pdf-2-GENE_SYMBOL
Genes (21): PIK3R5 ITGA4 HCK ITGA5 CD3E CD247 PIK3CB CD3G YES1 FYN PIK3R1 PTK2 MMP9 PLCB1 PAG1 CD3D GNAI3 ITGA6 PXN CD4 ARRB2

Column: 423174.f1.pdf-3-PROBE; 423174.f1.pdf-3-GENE_SYMBOL
Genes (32): CCL7 CCR1 CCL4 PPBP PTK2 PF4V1 PXN CXCL10 CXCL3 CCL20 CX3CR1 CCL2 CXCL8 CXCL5 ARRB1 HCK GNG11 PIK3R1 PF4 CXCL2 XCL2 CCL28 ITK GNAI3 TIAM1 GNG8 CXCL16 PIK3R5 CCL5 PLCB1 CXCL1 PRKACB
